Paper: PMC2888501
Source: Rummagene, which extracts columns of genes from supplementary tables. Genes are given as human symbols even where the study used another organism, and not in the table's order.

Column: v1.xml-Table_1-Gene
Genes (16): APOBEC1 HNRNPA3 ELAVL1 RBM3 CTNNB1 CELF2 TIAL1 HNRNPA0 ZFP36 HNRNPA2B1 HNRNPAB HNRNPD HNRNPK HNRNPU KHSRP TIA1
